Paper: PMC10265985 (part 9 of 28)
Gene lists read by software from the paper's tables and supplementary files (Rummagene). Names were converted to human gene symbols, whatever the organism studied; row order is not kept.

Column: pnas.2300052120.sd01.xlsx-NeuNRGN-GeneId; pnas.2300052120.sd07.xlsx-Neu_NRGN-GeneId
Caption: Dataset S01 (XLSX)  Click here for additional data file
Genes (1424): TBCB, ITCH, KLHL23, GABRA4, PPP3CA, PEDS1, RAB3C, CAMLG, PLP1, DCTN2, USP33, TMEM106B, CLTA, CEP63, DUSP6, NKAIN2, WWP1, SARAF, PRDX2, CRK, PCMTD2, CCK, BRD3OS, DCTN3, MRPL42, CACNB4, MAPK8IP3, EIF3A, TANC2, ABHD2, LRP12, SERINC1, HIGD1A, RPL39, CTNND2, C1QTNF4, CAMK2N1, ZC3H13, EFR3A, SERINC3, TUT4, PCP4, AJM1, PDIA6, PSD3, PTPN4, PTPN11, TMEM167A, EIF4E3, UBE2V2, ATP1A2, DISP2, CSNK1E, PIN1, UBE2I, HNRNPA2B1, SYNJ1, USP31, RPS2, BTBD1, TIAM1, ZNF148, ATF2, CAMK1D, HSPA4L, CCPG1, RHOA, CCSAP, CHTOP, PRRC2B, DUSP26, NAPB, SEC11C, FEZ2, AKT3, ANAPC1, AKAP9, ELAVL2, ANKRD28, DDB1, ETV5, CHGA, SLC39A10, KIF1B, GLO1, KCND2, GPX4, SSNA1, DDX24, AP1B1, MAP3K9, LASP1, NCOA2, ARIH1, STRBP, RPS12, ARID1B, REEP1, PAK2, MCRIP1, RABEP1, HOPX, LINGO1, VCP, PABPN1, C3orf38, CLSTN2, CDC42EP3, ARB2A, KCNV1, ATP13A3, VGF, TJP1, UBP1, DYNC1LI2, HNRNPK, PSMD2, PTMS, MMD, BBLN, APP, UBC, PIGX, SGTB, SLC24A2, PAM, POLR2B, CREBBP, TSPYL1, OTUB1, BUB3, RAB1B, FAM199X, ATP1B1, CCSER2, RPS6, SKIL, LONRF2, COX7C, TBC1D24, ARID4B, ATP6V1F, ARHGAP35, TERF1, GAPDH, PPP1CC, BSDC1, HSP90B1, TMEM8B, CREG2, IRGQ, CELF2, CORO2B, CCDC106, CTSF, ARHGAP32, NGEF, UBB, SYF2, TACC1, RUNDC1, GNG2, CTXN1, AGAP2, PPIB, PAK5, TIMM17A, ENC1, RPL35A, FRYL, TMEM170B, PAM16, CSMD3, H4C3, NTM, NEUROD6, RANBP6, CELF1, TTC5, MAGEF1, NAA30, RNF44, TSPYL4, COX6C, GNAZ, MAGI2, KCNJ9, DGKB, HYCC2, ABI2, RLIM, MACROH2A1, TRAPPC6B, RPS3A, SPAG7, RPS21, RANGAP1, YIPF5, PAK3, YPEL5, ARHGDIG, YWHAZ, TSC22D2, FTL, KCNC3, EIF4G1, ENPP4, HTT, PPM1A, KIFAP3, MBNL1, PAQR9, VAMP1, VAMP7, SH3GL2, EVL, BCAN, KCNS1, SLC1A3, CRMP1, NUB1, L1CAM, GRIA3, EEIG2, HMGCS1, DMD, EIF2S2, NUDT16, FAM174A, ARL8B, TXNL4A, RPL30, RPS15A, ZCCHC17, CAMTA2, RMND5A, OTUD4, MAP3K2, TENT4B, ANKRD52, NFASC, NFIX, ST8SIA3, SLC2A3, ERCC6L2, TPRG1L, CPNE8, RPL36A, PDHX, RPL3, RBX1, SOCS5, FAM171A1, TMEM59, TOMM20, B4GALT6, C19orf12, C11orf87, DYNLL1, MXD1, TAPT1, RPS25, TOMM34, CSNK1G3, RXRB, CLU, OPN3, FOXP1, GAS7, MAP4K2, AHSA1, DDX5, LMO4, PNMA3, RPL11, KCNJ4, EIF5A2, PLEKHJ1, BOD1L1, ADGRL1, ATP6V1B2, ST13, PGM2L1, PFKM, SOS1, MAP1S, GOLGB1, ATP6V1A, DHCR24, SRP19, GPX3, ITM2B, USP15, RPRD1A, OPCML, H3-3B, PPP1R9A, MARK2, MTLN, SLC17A6, DDHD2, BRK1, CDC37, NF1, PHYHIP, MBD5, CPLX2, CLVS2, RGS4, ORC4, PSMD7, PLEKHA5, RBM3, CHML, ST6GALNAC5, UBE2V1, ACO2, NUFIP1, SYNGAP1, PRR14L, PGGT1B, RPL6, UBE2K, UBE2D3, INPP5F, EGR1, TMCO1, LARP4, ZFAND5, SH3PXD2A, CPEB2, TGOLN2, HEXIM1, CNTNAP2, PSMC6, B3GALNT1, SMIM14, YIPF4, CHP1, RELCH, CAMK2A, MAP2K2, FAXC, CCDC47, MGST3, DNM1L, GNAS, SMIM26, WDFY3, B3GAT1, MED1, ARHGEF7, RABAC1, RPS23, UPF1, PPIA, CTBP1, PTCHD1, YARS1, CKAP5, TMEM121B, RAB35, STAC2, ZHX1, NUCB1, NECAP1, CALY, LRPPRC, MICOS13, TADA2A, ESYT2, SPTSSB, PDXP, AAK1, FEM1C, HSP90AB1, UBA52, BRINP1, EPB41L1, CDK5R1, CD81, PRELID1, MAP3K4, SCAMP1, MSANTD4, NDST3, DCLK1, GRIA1, PDCD10, ARHGAP5, TP53BP1, RALGAPB, GSK3A, MAL2, ARL5A, SYNPR, ZRANB1, KAT7, LMBRD2, PDK3, GOLPH3, CCT4, MAPK10, GTF3C4, ANK2, DNAJA3, PTK2B, NPTX1, TUBB4B, HPCA, ACTN1, PINK1, GRK2, PDGFA, GRSF1, KCNA1, GPR176, CENPX, RIMKLA, ASH1L, EEF1A1, PNISR, TNRC6A, DNM1, INF2, STX12, SCG5, SON, RHOQ, ATP5MG, UNC5A, TMED10, IDI1, SLC25A4, NCEH1, NFIA, TESPA1, NECAB1, FAM177A1, RUFY3, APOD, CMIP, CDH8, PCBD1, MCF2L, HECW2, SDCBP, DYNC1I2, TUBA1A, MAPT, NPDC1, TAF13, NUAK1, KATNAL1, TXNDC15, NDP, APPBP2, PPP2R2D, MAPRE2, SMARCA2, DNAJB14, B4GALT5, NDUFA13, NAP1L1, UBXN2B, ATP5IF1, HDIP1, ZNF155, PCGF5, LYNX1, DCP2, DLAT, NDUFB10, DNER, PTDSS1, AP1S1, AGO2, SIPA1L1, NKIRAS1, ASPNAT, SMIM10L2A, CYFIP2, STAU1, DBNDD2, RNF150, MTPAP, UCHL1, SC5D, CIRBP, MACROD2, PLD3, GPC1, FYTTD1, HNRNPA0, SYNGR1, EDEM3, RPS4X, RPS29, PRKDC, GPR162, CSRNP3, PPP2R5D, NELL2, DST, USP22, DIRAS1, ARL3, KIFBP, PTBP3, CEBPZOS, SLC9A1, RCAN2, TMEM132B, DOCK3, SLC12A5, STRN4, MBP, PNMA6A, MAPK9, LRRC4C, PEBP1, ACOT7, UQCRQ, NDRG4, RPLP1, TMED8, CEP126, CAMTA1, GMPS, ABCF2, SLC25A11, TUBB2A, NOLC1, TULP4, BCL2L1, DHX36, VAT1L, PRMT2, LRRTM4, MBNL2, PRNP, SEMA7A, SERPINI1, CHD6, RABGAP1L, NTRK3, CAMK1G, RPL13, MRPL33, STOML1, RPL32, LYRM9, RPL26, TRIM37, SPATA2, RBM26, DICER1, DPF1, CENPB, CDYL2, TTPAL, SPECC1, RNF6, KIF3A, SLBP, SLC7A5, VPS36, DESI1, H1-0, MBOAT2, C5orf24, EPB41L2, PTN, TCF25, SF3B2, NTRK2, INSYN1, PDE1B, CACNG7, PFDN4, MPP1, HSPA5, CKB, PRPS1, FAIM2, YTHDC1, MAT2A, AKAP11, PARP1, STARD7, COXFA4, SLC60A1, RPS27A, RAPGEF1, PLEKHA2, TIGAR, RPL38, PIK3R1, PAQR8, PFDN2, CASKIN1, SRGAP3, ZNF776, TSG101, ATP5PO, NAV3, OTUD7A, PTPRG, CDK17, KRR1, BACC1, NCS1, MAN1A2, NRG3, FASN, EIF1AX, NDUFB7, TRIB2, SELENOH, MAST4, NECTIN1, ATOSB, ACTR2, NRSN2, CHGB, CD164, COX7A2L, PHF10, NBEA, VMA21, PEX5L, NXPE3, CD47, RAB3A, CDKN2D, GOLGA3, SUGP2, SNX10, VPS41, SPOCK1, HDGFL3, TSC22D3, TCEAL8, FLRT1, COX7A1, LAMTOR4, NUCKS1, DDX17, SPOCK2, PHF24, SNRK, PRKAR2A, SMIM12, EFNB3, TFE3, ARMC1, TUBA1B, MTX2, SENP6, KPNA5, STRN, SRP14, VCPIP1, ELAVL4, PNMA2, FKBP8, AP2M1, FAM217B, OCRL, DGKH, WASF1, RUNDC3B, DDX1, TCAF1, IPCEF1, PTPA, FBXO34, CSMD1, FAM241B, EPRS1, MDGA2, OSBPL8, SVIP, RPS19, DNAJC21, GID8, NMNAT2, PDS5A, CAMK2N2, UBE2G1, EPOP, MIER1, PNMA8C, UHMK1, SPRING1, STEAP2, TMTC1, UTP23, PARM1, MTMR9, AMFR, DLG4, STARD4, MTPN, NDUFA5, MT3, CLIP4, BLOC1S6, UBE2W, PRDX1, VMA22, CRYM, ARHGEF9, LMO3, NR3C1, CELF4, KCTD2, YWHAG, EXOC7, CCT8, VSTM2A, ATCAY, RPS17, ACTR6, CNTNAP1, NSMF, KBTBD11, KTN1, HLF, EDF1, COLGALT2, RPS9, HECA, AMER2, SYT7, NHP2, NDFIP2, HLTF, CLCN4, PNRC1, TTBK2, TMEM184B, FAM168B, STX17, CHCHD2, SEZ6L2, ADAM10, PANK2, NAPG, TCP1, ADAM22, PSMA5, MEGF9, CHMP1A, CAMK2D, DGKE, TIMP2, GNAQ, TNIK, CRYAB, CAMSAP2, OPA1, CACNG8, INKA2, SPARCL1, DAZAP2, ZMAT3, SSR3, RASGRF2, TAF7, AHI1, C18orf32, GRK3, FGFR1, SCN4B, PPA1, CLOCK, RAB11FIP4, RPL23A, TNKS2, NFKBIZ, PRKAR1A, UQCRH, LNPEP, ZBTB44, NACA, RAB4A, QKI, SLC38A2, FBXL20, TPD52L2, DPY19L1, RNPS1, BSG, CDKN1B, SH3YL1, ARGLU1, KAZN, MSL1, ATP6AP1, ASAP1, DNAJC6, DPYSL3, MIB1, FRMPD4, IGSF21, SRSF11, SYT13, ACSL6, SLC23A2, KDM5C, IGSF8, SCRT1, GLS, MYPOP, ATP6V0B, MTMR6, CRKL, EPB41L4B, ZNF428, KDM5B, C6orf62, ROBO2, NDUFS1, UBE2J1, ARID5B, VDAC2, EEF1A2, BHLHE40, RGS7, ERP29, MAP2K4, RPL15, PFN2, AURKAIP1, KCNB1, CCDC136, RGL1, CDH18, PRDX5, IGF1R, EZH1, APBB1, SLC35F3, ADAM11, ACTR10, ATP6V0A1, TMEM18, SLC2A13, GABRB1, PRKCZ, FEM1B, SLC7A14, NAP1L2, ERC1, SEC22B, AIG1, C14orf132, SHISA5, PRXL2A, WDR7, GTPBP10, XIAP, LDB2, CSTB, TMEM248, WDR26, ARL10, GPRASP1, STXBP5, SATB1, EDEM1, PCSK1N, ATXN7L3, AP2B1, ARL1, NT5DC3, SPRN, HTR2A, FOXRED2, GPATCH2L, ATXN10, ZDHHC7, RNASEH1, IGIP, RHOBTB2, NCALD, RASD2, C2CD2, EPDR1, KCTD16, SSTR2, SNX12, HINT3, SLC1A2, SPCS1, UQCRC1, SELENOK, EIF4H, DMAC1, SLC8A1, PDIA3, ACVR1B, RBM39, DNAJB1, BMPR2, DSTYK, SSX2IP, PPP3R1, KNDC1, TNPO2, OXCT1, PTGDS, UBE2N, SYNC, GABRB2, UBXN6, SLC1A1, RPL8, MAP3K13, OGFRL1, TOB1, CDIP1, FBXO41, JPH4, U2SURP, MARCHF1, USP5, LEMD3, MDH1, SRM, PSMA1, DMAC2L, BRWD1, GRIK2, RPL7A, DOP1A, NAP1L5, ANK3, TCEAL6, GDA, GLRX5, SCN3B, TMX1, JCAD, GFOD1, PIP5K1C, SDHC, NENF, FAM169A, TMEM132A, SYN2, C1QBP, COX7B, RAC1, EXOC4, EIF1, DHX30, KLF9, GASK1B, REEP2, JAZF1, KCNJ3, SCN8A, ATP8A2, HSPA13, PDS5B, LASP1NB, ACP1, TUBB3, CBLN2, OLA1, KCNN1, PTPRF, EIF4E2, ADGRB3, NBDY, TTL, SPCS3, LMTK1, USP7, RAB5IF, ZDHHC21, DMTN, RPSA, UBE2QL1, TOM1L2, MOSMO, TMEM127, AGBL4, IDS, RPS18, HSPA8, TLE5, MRPL19, ENO1, CLPB, UPF2, ATN1, DYRK2, CNOT7, KCNAB2, PLK2, VDAC3, CTNNA2, CCND2, LDHB, TBC1D14, SLC6A17, MARK4, RBFOX3, SCAI, RRAGA, LGALSL, ARHGEF12, RASA2, CACNA1A, ETS2, EXOC8, TMEM229B, TPPP, CTDNEP1, PIKFYVE, GSKIP, RPL37, SH3BGRL3, EGR3, LZTS1, UBQLN1, SHOC2, RNF168, LRP1B, DYNLL2, CSE1L, GMFB, CLCN7, PPP2R2B, ZDHHC14, FKBP1A, CACNA1E, ATP9A, PAK1, FRMD4A, RYR2, ST3GAL5, GRM3, KCMF1, STOX2, RBBP7, APLP1, ZNF770, TMEM205, RPL29, AASDHPPT, RIOK3, NEGR1, NUFIP2, CLINT1, SYT11, XRCC6, RAB6A, YPEL2, SLC25A51, TAOK1, PTPRN2, CNDP2, ETV1, RPS15, CAPZB, P4HTM, MACF1, RAB27B, SYT4, SYT5, DUSP3, AMD1, LDHA, HSPB1, PLEKHM3, NSG2, SLC27A4, WTAP, TMOD2, RASGRF1, GNB5, CHST2, PACSIN1, RIMS2, LNX1, ACTR1A, TNKS, SNRPD1, CDK9, NUDT3, PANK3, SRPK2, AQR, RAPGEF2, RPS8, AFTPH, FRY, ZNF711, DENND11, ZFR, FOXJ3, CDK14, KRAS, CDKL2, PGAP4, HOOK1, ZNF483, ZDHHC20, RTL8C, GPHN, ZNF638, SELENOI, TCEAL3, LRRC8B, SYT16, TRIM2, RNF40, NUP50, TPM4, MAPRE3, SESN3, DNM3, DBT, NDRG3, NCOR1, ATP5MK, HPRT1, NPTXR, LGI1, EIF4E, SCOC, CCDC6, TRIM33, ZBTB4, GOLGA7B, DNAJC18, KCNA2, MAPK1, ZNF84, AKIRIN2, SRRM2, ARPP19, DSTN, CCDC34, ABCA5, DPP10, TMEM33, TARDBP, PGBD5, HECTD4, KLC1, ATE1, AUTS2, R3HDM1, RPL18A, PNMA8B, KCNIP4, LANCL2, NUCLEOLIN, FTO, DDAH1, CD63, LAGE3, ATXN3, NAA20, CNRIP1, ZNF385B, ARPC1A, MRPL20, GNAO1, RPL35, UBL3, KRTCAP2, SLC4A3, SRP72, RPLP2, SMU1, TCEAL7, ADCY2, PGAP1, LPCAT4, ATP5MF, CMTM4, SLC25A46, PCSK1, SPTBN2, MINDY2, RPL10, FAM91A1, OSTM1, PUM1, KIF5A, HMGCR, RAB22A, ELAVL3, STXBP5L, CPNE4, ITM2C, ANKRD40, RPS7, KIAA0319L, GRM7, CTBP2, PDE4B, RNF157, H2AZ1, TPT1, C1QL3, SLC25A36, FTH1, TRIM23, CADM4, DNAJC7, USP14, FRRS1L, GUK1, TOLLIP, ACYP2, DMXL1, LUC7L3, PRRC2C, RAB6B, SVOP, ADSS2, DCUN1D1, MRFAP1L1, H1-10, TPI1, PEG3, RC3H2, ABR, FBXW2, TTLL7, EEIG1, ATP5MJ, DHRS7, RPS13, CHMP5, KHSRP, CAMK4, RGMA, LARP1, TTC33, RAB30, MPC2, NLGN1, PRKCE, SH3GLB2, PURA, ADO, MIGA1, CELSR2, MAP3K7, GSK3B, IFNGR2, PURG, C6orf136, SLC22A23, DCTN5, RPL21, CAB39, BAP1, COPS9, ASPH, KLHL24, RNF167, CABP1, JUND, VXN, RAP2A, GNB1, FHIP2A, GLCE, SSBP4, TEX2, DEXI, ARHGEF3, PDE4D, SAMD12, CRBN, MFSD6, KIAA0408, ADAT1, RAD23B, EXOSC6, SLC39A3, SPCS2, RPS27, ASPHD2, RTL6, FMNL2, SELENOM, TBC1D30, FAR1, GRM5, FAM8A1, PJA2, LANCL1, TMX4, PRKCB, ZNF292, POLR2L, SCG3, LSM11, RB1CC1, FAM162A, KMT2A, PDP1, NEBL, ACIN1, CHIC1, USO1, SPTLC2, CELF3, VPS53, PRKACA, CPE, SPIRE1, NLK, COX4I1, PPM1K, YPEL3, DDN, ZER1, LRP1, SEL1L, ZFYVE21, FBXO11, TBL1XR1, DNAJC16, FAM81A, RNF145, RPL18, USP47, PPP1R12A, PCDH9, HDAC9, SCG2, CADM2, TMEFF2, ATP1A3, CPD, NEUROD2, CNST, DOK6, LRFN5, ASNSD1, CYB5B, SHISA4, RCOR3, ANKRD11, RANBP9, PIP4K2B, CACNG3, ENTPD4, GLT1D1, RPL24, GCLM, AP5M1, ADCY1, GET1, ATP5F1B, RERE, GABRG2, HAPLN4, RPL19, HSPA9, RNF11, PUM2, TENM2, PBX1, HNRNPC, USP11, ARLN, CSDE1, PRR7, MGAT4C, TCEAL1, TSPAN7, RALYL, DLG2, PREPL, BRD2, PPID, FARP1, CBX1, SACS, RNF141, FJX1, ATG9A, METAP2, TAOK3, BRSK2, APOE, KIAA1549L, CST3, NUP58, WAPL, DCUN1D5, MTAP, SCAMP5, RPS11, ANXA11, XRCC5, ZBTB18, ATL1, KBTBD2, BTF3, SKP1, MAPK3, GIT1, DCC, RORB, PRKACB, EIF3K, WDR82, DDX18, UBE2M, SMIM13, NRIP1

Column: pnas.2300052120.sd01.xlsx-OLI-GeneId
Caption: Dataset S01 (XLSX)  Click here for additional data file
Genes (1471): PFN2, MLLT10, PPP2CB, TERF2IP, MAPK8, TSPAN5, NAV3, CYLD, ALDH1A2, PRKCB, BNC2, NAMPT, RPL7A, LRRC4C, GRK5, NAPG, POU2F1, SCMH1, ZC3H13, POU2F2, ATF2, TSC22D2, ARHGAP10, KAZN, CERS6, HINT1, PLCB1, KIF26B, PCDH11X, TECR, NOP58, SKIL, SDCCAG8, NAALADL2, CCDC171, ZFAND5, FAM135A, HSP90B1, HSPA4, ATF7IP2, CAP2, BLCAP, PRXL2A, AP3S1, SASH1, NRG3, FAM184A, LHFPL6, TCF7L1, CNTN4, FMN2, BRWD3, FGD6, SESTD1, PTGDS, ZNF532, SLC35D4, ZSWIM5, RPS27, TCP1, SLC25A12, CHORDC1, ATP1A2, NUFIP2, YY1, SQSTM1, TASOR2, TENM3, BMAL1, OTUD7A, MYOF, CFH, KDM5A, SAMD4A, LRRTM2, COL1A2, GRAMD2B, FOXP1, VAPA, FTL, PATJ, ZNF706, HSPA1A, PLCG2, DLG2, TXNIP, TMEM178B, ACTN4, YWHAE, CAB39L, PPA2, JAK2, DIXDC1, ANKRD36C, NAPB, RYR3, C17orf67, ASPH, ENO2, GNA14, ST3GAL3, PTPRM, NUAK1, RPL39, RPS3A, STARD3, BCAS1, UCHL1, NGRN, SYTL4, SPECC1, CBFB, BAZ2A, ZC3HAV1, PEG10, STXBP1, ADGRB3, PRKAR1B, PRDM2, NASP, TANC1, RAPGEF2, CHIC2, SHC3, NFIL3, NAP1L1, ASAP2, THSD7A, PCCA, FBXW7, PTGES3, BRD4, MID1, UQCR10, CLDN11, TRA2B, LRBA, GLS, MORC4, DSTN, RHOA, NLGN4Y, DENND4A, ADAMTS17, STAT3, MGAT4C, MMP16, KCNK2, TOP1, DKK3, WBP2, NMT1, CHST15, SARNP, CDC50A, PLPPR1, PLD5, CRYAB, CACNA1C, ST7, DIP2C, RPL11, ATP8A2, CDH10, DLC1, ZC3H15, RPL41, MSI2, RPS12, PREX2, ZNF292, HNRNPU, MOB4, SPP1, BEX4, MCF2L2, REEP5, SLC35F1, ATP10B, SORL1, VAMP2, DSEL, FGFR1OP2, SPRED1, RPLP2, LAMA2, CNTNAP4, KCNH8, YLPM1, ST13, STMN1, CASTOR2, GABARAPL1, DSCAML1, AEBP1, ASTN1, PELI2, CHRM3, PDE5A, DMD, TLE4, PEBP1, PLA2R1, ITIH5, PHF10, MDH1, DPYSL2, FNBP4, SLBP, SELENOW, NFKBIZ, TRAPPC9, CWF19L2, LHFPL3, PNISR, STK33, IDS, PCDH15, SHISA9, ARHGEF4, CCT4, TPM1, SUMO1, JAKMIP2, ATP5ME, STON2, MKNK2, CSMD3, WNT5B, SLC44A5, EIF4G3, ATP9B, SETD5, RGS12, SOBP, PRRC2B, USP9X, SPATS2L, GKAP1, MAPK10, CREB5, IFRD1, HIP1, MPDZ, CLDND1, NR4A1, SPOCK3, KCNT2, ARID5B, ABHD2, HPSE2, MRPL18, CTNNB1, NRXN1, MBOAT2, NDUFS5, RPL29, PPP1R15A, PTPRZ1, BMPR1B, RPL35, CNP, TUBB2A, PDCD6, DOCK7, NUCKS1, PCBP2, APP, CCSER1, RPL3, PRH1, DAB2, GPX4, RGS7, PCNX2, EFCAB13, UNC80, ARHGAP6, RAB14, NFKB1, SRRM1, CALM1, IL18, ITGAV, CRLF3, YWHAB, LRP1B, PPID, CLASP2, P4HA1, CTDSPL, MAN1A1, SEMA3C, PTPRE, ATP5PF, SUPT3H, TCEAL9, ROCK2, POLR2F, CXCL14, SGCD, RPS25, ATP5MC3, MRPS6, NALCN, C2CD5, TUBB4A, ATP13A3, CPE, FUT8, XPR1, SARAF, RANGAP1, SHISA6, PRPSAP1, PTPRT, BMS1, SV2B, RPL9, PURA, PSMA7, GLI3, GRID2, SIRT2, RPS19, TMPRSS9, DTNA, MAN2A1, PLEKHH2, WRN, OPCML, COBL, CFL1, ASCC3, RPL19, TOMM20, CSMD1, SLC8A1, RPL34, KANSL1L, GPHRA, CD59, EML6, NUDT9, MAPK4, TGFBR2, OAZ1, NTM, LIFR, PLCB4, SATB1, CADM2, HPRT1, ATP6V0A1, STEAP2, RABGEF1, ARMC8, TNR, DLGAP2, ADD1, TJP1, CCT6A, PIK3R1, COL11A1, AHNAK, ELOB, VPS13C, ATP5MK, MECP2, GPM6A, LPP, FOS, PRDX2, FNBP1, RPS21, ACTB, WAC, SHROOM3, BEX3, ABI3BP, RAB6B, AHCYL2, NKAIN3, MPPED2, MTCH1, ZNF804A, SMYD3, HSP90AA1, RIMS2, PRKAG2, PRNP, COX6A1, DDX6, DYNLL1, ZNF827, KLF12, PTMA, COX7C, PNLDC1, KCNIP4, SEPTIN11, PGRMC1, PNMA2, YIPF4, CACYBP, UGP2, EIF3J, ANO4, LRRN1, MORF4L1, NR4A3, TSPYL1, AGAP3, UBE2W, KLC1, PTN, UNC79, CCT5, ETF1, KIAA1328, ATP6V1C1, LRRTM4, HSP90AB1, TTC39B, INVS, UACA, HSPH1, ATXN7L3B, OPA1, CTBP1, PLPP1, ZNF106, EEF1A1, CCDC7, RPL10, PTMS, MMD2, VIM, TENM4, GATM, SUGT1, SCG3, HERC4, CHD2, RPL37, NUCB1, GRIK1, DLGAP1, ADGRV1, AKAP13, RPS24, RIMS1, MBNL2, ANTXR1, PPP1CC, GAP43, SLC38A2, CARMIL1, HSPA8, RELCH, MSRA, DDAH1, RPL21, RBPMS, PNRC1, OPHN1, BACE2, MORF4L2, PLEKHA5, UBQLN1, NUDC, CPED1, RPL18A, MAGI2, NRG2, REPS1, ADGRL3, PCMT1, DGKG, GABARAP, NTNG1, YPEL3, AKAP6, GFPT2, NRCAM, CRY1, RYR2, SLC3A2, AIMP1, BAG3, SKIC3, PLEKHA2, LONRF1, RPRD2, GPSM2, STK40, PAG1, FRY, ZNF483, ARHGAP31, ADAM9, TXNL1, BCL6, ITGA1, AGAP1, PCDH9, ULK4, SRP19, GPR158, ELAVL4, BANP, EPB41, ATP6V1B2, PCBP1, IGF2R, ANAPC16, XPO1, GPR75-ASB3, PPP1R9A, SLC1A2, RPLP1, RPS27A, RYBP, GOLGA8B, ARHGEF10, SMAD1, PRDM6, KANK1, CHPT1, MTSS1, BRINP2, DCLK2, GABRB1, ANO6, CBLB, ZBTB20, GARNL3, TRAK1, KCND2, HNRNPDL, PACS1, GABARAPL2, HNRNPK, LINGO2, TUBA1A, LPIN2, RPS7, UBXN2A, HTRA1, TTC7A, PLXNA4, APLP1, RPL37A, TENM2, FAF1, LHFPL2, FBXL7, SERINC3, ABLIM1, PGK1, CCNI, H3-3A, RPL36, SYNE2, DCAF5, COLEC12, RASSF8, EIF5, MLF2, ADAM17, RGS20, FCHSD2, TOM1L2, SCN1A, ARL6IP1, CALM3, ERI3, CHN1, RPL8, AHSA1, KCNIP1, GFM2, SYNM, DYNLL2, RPL36A, PLOD1, TSHZ1, ZNF608, DNAJB4, FRMD4B, BRINP1, SLC13A3, RPS13, PTPRN2, ARL5A, UBAP1, FXR1, EHBP1, CAMK2N1, DNTTIP2, TAFA1, RAP1B, NBEA, ENC1, KCNMA1, ATM, CBX5, LIPA, PNN, MYT1L, CACNA1A, CPLANE1, OSBPL1A, RPL15, MSN, YWHAG, GRID1, SNTG1, UBE2D3, SHTN1, FXYD6, ZEB1, AKAP11, TTC28, SLC2A12, GOLGA3, RNMT, SOD1, ACVR1, CDH13, SNAP23, EEF2, XYLT1, PIK3C2A, PPP3R1, PKP2, NLGN4X, EPB41L3, MEST, DNAAF9, FOXN3, PPIA, CDH2, SLC9D1, SPON1, PARP8, ITFG1, PDE3B, ATP6V0E2, PTP4A2, NDFIP1, ANKRD44, ASTN2, CPQ, ANKHD1, NTRK3, CARS1, DAB1, NHSL1, CCT8, ADK, SERINC1, WDR82, RPL17, RAI2, YARS1, RBFOX2, PHACTR3, CPEB2, PDE4B, NAA16, NKRF, ABCA9, PTPRG, CTBP2, RNASEK, GALNT13, CHKA, WLS, ARPP19, GOLGA8A, SH3GL2, GPC5, SRP14, TSPYL4, PAPOLA, BNIP3L, H3-3B, N4BP2L2, RDX, MCF2L, OLFM1, SCARB2, ILRUN, RRAS2, SNAP25, TACC1, CHSY3, RSRP1, VWA8, BPTF, TMEM123, CYRIB, GALNT18, CLIC4, NID1, EPS8, G3BP1, CCT3, CABLES1, NELL1, LMO4, MTPN, EPN2, SDK1, ZFAND3, SH3BGR, NAA50, CCDC59, SEM1, NEFL, CUL1, LRRC23, SOX5, ZNRF3, TMEM232, ASIC2, RBMS1, JUND, GPBP1, NHSL2, PRLR, UPF3A, RERG, HECTD2, THY1, COXFA4, CREM, EIF4E, FKBP4, BAALC, EIF4G2, GAPDH, CHLSN, CBR4, KIF13A, PMVK, SSH2, NFAT5, FIP1L1, SORBS1, RPL13A, EXOSC6, FOXP2, COX6C, NEK1, HSPA1B, JAM3, GRIA2, LIMCH1, GRIK4, METTL21A, KIAA0319L, EFR3B, CTNND2, USF3, PKD2, ZNF24, SRRM2, FAT1, FAM13A, TAF7, FIGN, RBM25, AKAP7, GULP1, FSTL1, SSBP3, DNAJA1, LRRC7, ELL2, JUN, SGK1, TRIM69, RGL1, CAMKMT, PTPRO, CAPZB, COX4I1, SCAF11, EXOC4, HCN1, FRMPD4, SLC7A5, RPL24, TMEM132D, GPD2, ARID1A, HSD17B12, DDX24, SIK2, TCF7L2, LSAMP, SCAF4, CTSD, CLK1, FUS, FBXL14, UST, RORA, ERC2, CCDC81, CEMIP, SKP1, FAM171A1, ENOX1, PHACTR4, TRIM26, ZNF521, ZNF83, PRKD2, TDRD3, NCKAP5, SKI, RABGAP1, GPHRB, HIVEP3, MAGI1, NCAM2, CLSTN1, TUG1, YWHAH, TRPM3, RPS3, ANKDD1A, EIF1B, RAPGEF6, TPD52L1, RPS10, NBL1, POLR2J3, NR3C2, TSPAN7, TBC1D22A, FHIT, NDUFA13, GLUD1, C1orf21, TRIO, ALG14, DOCK1, RORB, SDC2, BEX1, SERF2, PTPA, KIAA0232, BCAS3, ITPR1, MICU2, NTRK2, ATP5MJ, TLE5, SPAG16, ARB2A, CCT2, PPIP5K2, LRP6, ARF1, NXN, ITPRID2, TPT1, MAP4K3, GALNTL6, SLCO1A2, DPP10, NRIP1, TAFA2, AUTS2, NDUFB2, RANBP17, FTH1, TSPYL2, RPL6, AHCTF1, SLC1A3, UQCRH, SNX3, UGGT2, SLC7A2, DCC, CSGALNACT1, TANK, GRIA1, RBMS3, UBE2H, STIP1, CADM1, HYCC2, RFX7, ATP2C1, RPL28, NUDT4, LGI1, GABRG3, MXI1, SUB1, DYM, DOCK9, RSRC2, SOX6, PRKN, REV3L, KLHL25, YWHAQ, BASP1, AZIN1, HELZ, THRB, ITM2C, ZHX1, PLOD2, PDE8B, CHL1, CCPG1, APOD, PPP1CB, ATP13A4, SEMA6D, TUBA1B, MAP1A, SESN3, CEP85L, RNF130, ZBTB7A, ZC3H7B, NICOL1, CHD9, HSPA6, GIPC2, TLN1, ARHGEF26, CGAS, GRK3, ACAP2, HIBCH, LRRFIP1, NDUFC2, COX6B1, SEPTIN7, RGS4, MEIS2, SH3BP5, TMCC1, ALDH1A1, BBS2, ACSL3, FNIP1, KIRREL3, ARHGAP24, SCLT1, ATP1B3, RPS29, CTNNA2, CLEC16A, TMSB4X, SLC4A1AP, STXBP5, SCG5, RNF216, HDAC8, TMEFF2, EYA1, CCDC144A, RPL13, WDPCP, NCAM1, ADCY2, RPS23, STPG4, PABPC1, IGSF11, PDE7B, BMP2K, TCF4, ARPP21, WDFY3, LONRF2, SCAPER, CPNE8, NLGN1, LINC02798, ATXN10, PKP4, HUNK, GAS7, RHOB, GPATCH8, HMGB1, SENP7, SAT1, FAM149A, GLUL, MBOAT7, KCNMB2, SMURF2, PLEKHA1, WSB1, RBFOX1, UBE3A, KTN1, ESRRG, RASGRF2, TMEM14B, PJA2, TOX, DGKE, PRKG1, MERTK, CNTNAP2, UTP23, PPP2R2B, SYNPR, EIF2S2, RETREG1, SPSB1, ETV5, PTPN13, GRM3, CTTNBP2, FAM3C, TMEM132B, SVIL, RPL26, PCNP, ARL8B, RBM26, NRXN3, DENND4C, AP5M1, RIC1, PRKCA, GUK1, SLC39A10, IARS1, PCDH7, DOCK4, TRPS1, DNER, AOPEP, PAMR1, ATP5F1E, LUZP2, SEPTIN2, SLC6A1, DUSP16, COL5A3, CALM2, HERC1, DOP1A, RPS18, SLC39A11, DEAF1, CDH20, DDX3Y, RYK, VCAN, CNTNAP5, SUMF1, OSBPL6, ARHGAP29, NR2F1, CRIM1, IL1RAPL1, COL4A5, GPHN, ARHGAP12, TFDP2, TMEM117, GRM7, ELOVL5, NEO1, ZNF98, APOE, SEZ6L, FBN1, DDR2, ZFP36L1, PDP1, NUMB, COL12A1, CADPS, SFXN5, SPTAN1, TMTC1, TXNRD1, PHACTR2, ACSL4, GAREM1, ATP2B1, KLHL32, CENPC, CA10, ACACA, PAIP2, ZIC1, ATP1A3, HSPE1, ANKRD36, PLP1, ALCAM, EIF1AX, MAP3K5, RPS8, CHST11, DNAJA4, USP24, SORBS2, EIF4A1, RTN4, DPP6, ZHX3, CYCS, EPHB1, RBM33, USPL1, PITPNC1, MIF, UBB, AIG1, HECW1, RPL30, SLC4A4, SORCS3, VDAC1, ZNF516, PDZRN4, SLCO1C1, UBE2B, ADD3, SLC22A3, ANKS1B, NDFIP2, RNF169, HSPB1, RAD51B, PTOV1, BRD2, TET2, NECAB1, SYT11, ATP6V0C, EIF1, SCD5, RNF213, MAP3K20, SLC7A11, BICD1, PPP3CA, THRA, FARS2, HSPD1, TAF15, FRMD4A, APPL2, SLC24A3, ARMCX5-GPRASP2, GNAL, RFX4, RTN3, MBD5, RPS14, PEAK1, UBC, EPHA7, UBR2, TBPL1, SLC9A9, SDK2, EIF4A2, STMN2, CNNM2, TTYH1, ANK2, TOMM7, COL5A2, DSCAM, KIZ, BCL2, GNAO1, TRIM9, NRGN, NAV1, SEC62, SPECC1L, PLCH1, AGBL4, NXPH1, MRTFB, ATP5MG, MAFF, KHDRBS1, ZNF800, HS6ST3, RFTN2, FBXO31, MRTFA, TNRC6A, SGCE, NEDD4L, TOB2, SCFD2, PHKB, CEBPZ, DNAJC5, CNTN5, HIPK1, ARL6IP5, PWWP3A, RTN1, RBMX, UBA52, FAT3, KIAA1217, RPL38, MRPS28, COMMD10, RPS9, CDH4, WWOX, GBE1, PSAP, KHDRBS3, NBEAL1, LONRF3, HNRNPA2B1, RAC1, NOL4, RPS28, BACH2, NPAS3, RPL18, COPA, SUMO2, FUT9, AK3, SERPINH1, SLC25A37, FAIM2, ZFAND2A, CHD7, LDLRAD4, SRGAP3, WDR17, ERRFI1, RPL14, PKM, TNRC6B, HAUS2, DISP1, CLTC, SNCA, ABHD3, MTUS2, TAFA5, TASOR, ADARB2, RAD50, DOCK3, BID, MYO9B, HSPA4L, ATP6V1G1, CLTA, SCFD1, GAB2, MAP1B, TARS1, FNDC3B, CACNB2, SLC5A3, DPF3, GNPTAB, GABRA2, KAT6B, SET, FGGY, PEG3, RPS15, RPS2, BRAF, BICC1, FLRT2, SPATA6, SOD2, DISC1, TMEM108, STK39, APBB2, PRKAR1A, FGFR1, CSTPP1, MAP7, TNS3, TRPC4AP, TBC1D8, HSPA9, EEF1G, CNN3, HNRNPF, SRP9, ZNF655, SLC38A1, DNAJB6, GRM5, RPL35A, TENT5A, EPHA6, LASP1, DNAJB2, SMARCC1, RPS6, ERBB4, CLU, SPARCL1, NCALD, SYNGR1, XKR4, TTC17, TMSB10, FSTL5, APTX, CRADD, CDC14B, MT3, RNF10, BEX2, SELENOT, RPL32, AKT3, IGF2BP2, KAT2B, TLN2, ANK3, PRDX1, MARCHF6, ADGRL2, ENGASE, PTPN4, FAU, YWHAZ, ENSA, ADCY5, ZFHX4, BMERB1, ST8SIA1, MARCKSL1, MCC, GMDS, CRB1, SRSF11, UBE2E2, PGAP1, PCLO, GDAP1, CCND2, PARD3, TPD52, ZNF385D, CAMK2D, CASK, PARK7, KIF1B, CTNNAL1, SYNDIG1, ROBO2, CERT1, QDPR, KCNAB1, NRF1, CLIP1, INPP4B, NCOA6, TENT4B, ZNF609, PALM2AKAP2, ANKRD36B, MCU, TNIK, PPP2CA, IPO7, PPP6R3, SGCZ, ABCA8, LARP4, DNAJC7, BRINP3, ATP6V1E1, DNAJB1, RPS6KA2, SRRM4, GRIK2, PREPL, AKAP12, NDUFS1, EDA, CREG2, NCKAP1, METTL15, ANXA5, FHOD3, ATP5F1B, MIB1, FGF12, JARID2, ZFYVE16, PPFIBP1, RANBP2, LRRC3B, MED12L, HSPA5, KCTD8, TEAD1, ASB3, PGM2L1, GDI1, FGF14, GNAS, PPFIA2, PDE7A, GPN1, B3GLCT, ZSWIM6, PON2, PCDH11Y, NCEH1, PDE3A, TMA7, NALF1, POR, CCNY, SAMTOR, NPTN, ATP1B2, APOLD1, IRF2BP2, MYO6, VSNL1, EID1, GRIP1, MYO10, NKTR, OXR1, LRMDA, SBF2, BSCL2, WASF3, GHR, CCDC148, PLPP3, HIVEP2, PIBF1, NFIB, ATP8A1, RNF11, KIDINS220, TPI1, PDE1C, SRGAP2, PEA15, MACROD2
